Gene lists read by software from the paper's tables and supplementary files (Rummagene). Names were converted to human gene symbols, whatever the organism studied; row order is not kept.

Genes (18): RPS13, RPS19, RPS27, RPS23, RPS16, RPS15, RPS20, RPS25, PSMD1, RPS24, RPS17, RPS26, RPS28, RPS21, FAU, RPS29, RPS18, RPS5
Column: 10653_2025_Article_2657.nxml-Table_1-No

Paper: PMC12318885
